Paper: PMC7791113
Source: Rummagene, which extracts columns of genes from supplementary tables. Genes are given as human symbols even where the study used another organism, and not in the table's order.

Column: 41398_2020_1139_MOESM1_ESM.docx-8-Gene
Caption: The replication cohort included 407 subjects (**1**)  Supplemental Material
Genes (6): GPR55, PCED1B, POU5F1, PQBP1, PXDN, RPL10

Column: 41398_2020_Article_1139.nxml--Gene
Caption: value = 4.11 × 10−6; POU5F1 cg15948871, unadjusted p = 1.04 × 10−5; GGT6 cg045115**3**  Top 20 differentially methylated CpG sites resulting from the comparison between BPD+T patients (N = 49) and BPD-T patients (N = 47)NKX2-1PXDNPOU5F1BNIP3CASP7GGT6SLC22A7NTN1GAS2IRF7SLC39A7COL1A2SLC44A4CAMTA1
Genes (14): BNIP3, CAMTA1, CASP7, COL1A2, GAS2, GGT6, IRF7, NKX2-1, NTN1, POU5F1, PXDN, SLC22A7, SLC39A7, SLC44A4
